Paper: PMC5342372
Gene lists read by software from the paper's tables and supplementary files (Rummagene). Names were converted to human gene symbols, whatever the organism studied; row order is not kept.

Column: oncotarget-07-54676-s002.docx-0-GeneSymbol
Caption: 2 and Supplementary S3. The top 50 differentially expressed genes are shown in Online **Supplementary Table S1**
Genes (44): DDIT4, TREX1, MAPK8IP3, SND1, SLC16A3, ESR2, ARRDC3, RSRP1, KDM3A, ITGAM, CCHCR1, CLK3, ARHGEF39, ARHGAP1, HJURP, EGR1, FAM193B, XPO6, AMER1, KLF2, CCN1, PTRH2, GABBR1, CCL5, KRT222, ZFC3H1, CEP152, HLF, RAPGEF3, ANKRD37, MTHFR, ARHGEF18, MFSD2B, PDK1, PPP1R10, SKIC2, SIX1, SEC16A, TAGAP, PPOX, NAT8, STAG3, MTF1, FANCA
